Paper: PMC12076279
Gene lists read by software from the paper's tables and supplementary files (Rummagene). Names were converted to human gene symbols, whatever the organism studied; row order is not kept.

Column: ab4c02330.nxml-Table_2-Gene_ID
Genes (8): ACP5 BGLAP CTSK IBSP MMP9 RUNX2 SOX9 SP7
